Paper: PMC10883481
Gene lists read by software from the paper's tables and supplementary files (Rummagene). Names were converted to human gene symbols, whatever the organism studied; row order is not kept.

Column: NRR-19-1463.nxml-Table_1-Receptor_name
Genes (17): ABCB1, APLP1, AQP4, CLDN1, CLDN4, CLDN9, GJA4, IGF1R, LAG3, LRP1, LRP2, LRRK2, M6PR, SLC16A6, SLC2A6, TLR2, VEGFA
